Paper: PMC5997141
Source: Rummagene, which extracts columns of genes from supplementary tables. Genes are given as human symbols even where the study used another organism, and not in the table's order.

Column: kepi-13-03-1436364.nxml--Associated_Coding_Gene_ACG
Caption: Figure 2E. These candidates were AC091814.2, AC141928.1, RP11-65J3.1-002, RP11-65J3.1-003, BX641110, AF198444, XLOC_005125, and RP11-100E13.1 (**Table 3**)  Main characteristics of the selected lncRNAs for methylation validationACG SymbolOLR1LRPAP1IER5LALDH1A3FOXC1CNIH3PDE4D
Genes (23): ALDH1A3, APP, CNIH3, DLGAP1, DNAJC17, EGFL6, FIGLA, FOLH1, FOXC1, HDAC9, HOXC10, IER5L, LRPAP1, NF2, NR2F2, OLR1, PDE4D, PEX1, PRSS3, SP2, TUBA4B, ZNFX1, ZNRF4

Column: kepi-13-03-1436364.nxml--Differential_Methylated_Positions_by_WGBS
Genes (7): ALDH1A3, CNIH3, FOXC1, IER5L, LRPAP1, OLR1, PDE4D
